Paper: PMC9534328
Gene lists read by software from the paper's tables and supplementary files (Rummagene). Names were converted to human gene symbols, whatever the organism studied; row order is not kept.

Column: ANA-91-117-s001.docx-0-Gene
Caption: classified according to the American College of Medical Genetics and Genomics guidelines,16 and this **supplementary material**  TABLE S1. Supporting information  Click here for additional data file
Genes (18): NDUFV1 NDUFAF6 NDUFS1 TACO1 PDHX BTD MTRFR DARS2 MPV17 PDHA1 NDUFA9 ECHS1 SUCLA2 SLC19A3 SURF1 NARS2 NDUFAF8 MTFMT

Column: ANA-91-117-s001.docx-1-Gene
Caption: classified according to the American College of Medical Genetics and Genomics guidelines,16 and this **supplementary material**  TABLE S1. Supporting information  Click here for additional data file
Genes (5): MT-ATP6 MT-ND6 MT-ND4 MT-ND1 MT-ND5
